Gene lists read by software from the paper's tables and supplementary files (Rummagene). Names were converted to human gene symbols, whatever the organism studied; row order is not kept.

Genes (9): POT1, CDK4, CDKN2A, PTEN, MC1R, KIT, TERT, NF1, MITF
Column: ijms-26-03475.nxml-Table_1-Gene_Mutations

Paper: PMC12026598
